Paper: PMC9806147
Gene lists read by software from the paper's tables and supplementary files (Rummagene). Names were converted to human gene symbols, whatever the organism studied; row order is not kept.

Column: Table_2.XLSX-A549_spn_vs_A549-Supplementary_Table_1_Changes_in_mRNA_expression_of_A549_cells_co-cultured_with_S_pneumoniae_for_4_hours_compared_to_the_control_group
Caption: Click here for additional data file
Genes (623): AAMDC, AANAT, ACAN, ACAP1, ACHE, ACYP1, ADM, ADORA2A, AKNAD1, ALDOC, ANAPC11, ANGPTL4, ANGPTL6, ANKRD37, ANKZF1, APOC1, APOD, APOL2, ARHGAP11A-SCG5, ARID5A, ARL4D, ARL6IP4, ARMS2, ART5, ATF3, ATF7-NPFF, ATOX1, ATP5F1D, ATP5F1E, ATP5MC1, ATP5ME, ATP5MF, ATP5MF-PTCD1, ATP5MK, ATP6V0D2, ATP6V1C2, AURKAIP1, AURKC, AZU1, B3GNT4, B3GNT7, BACC1, BARX1, BATF3, BBLN, BCL2A1, BCL7C, BHLHE40, BLOC1S1, BOLA3, BTBD16, BTG4, C11orf86, C11orf96, C11orf98, C12orf57, C19orf33, C19orf81, C1orf122, C2CD4A, C2CD4B, C5orf47, C8orf58, CA9, CACNA1B, CARD19, CATSPER1, CCDC107, CCDC85B, CCER2, CCL2, CCL20, CCL22, CCL4, CCL5, CCL8, CCR10, CD300C, CDC42EP5, CDKN2D, CFAP100, CFAP65, CFAP96, CFD, CGB7, CHCHD10, CHCHD5, CHGA, CHRM4, CHST13, CHURC1-FNTB, CIART, CIB1, CIMAP1C, CITED2, CKB, CLDND2, CLEC2B, CLMB, CNFN, CNIH2, COMMD1, COMMD6, COMTD1, COPS9, COX5B, COX6B1, COX7A2, COXFA4L3, CPT1C, CRABP2, CREB3L1, CRIP1, CRLF2, CRYAB, CSF2, CSF3, CSRNP1, CSTA, CSTB, CTXN1, CXCL17, CXCL8, CXCR2, CXCR4, CYBA, CYP1A1, CYP26A1, DCXR, DDI2, DDIT3, DDIT4, DEFB1, DHRS3, DHRS4L2, DLEC1, DNAJC25-GNG10, DNLZ, DPM3, DRC1, DSCAML1, DUSP1, DUSP15, DUSP5, EDF1, EDN2, EFHD2, EFNA1, EFNA3, EGLN3, EGR1, EGR2, EGR3, EGR4, EIF4EBP1, EIF5AL1, ELANE, ELOB, ENDOG, ENO2, EPOP, ERLN, ERRFI1, ETFB, EVA1B, EXOC3L2, F12, F3, F8A1, FA2H, FABP5, FAM131C, FAM162A, FAM174C, FAM47E-STBD1, FAU, FBXL15, FCMR, FCRLB, FKBP2, FOLR1, FOS, FOSB, FOSL1, FOXD1, FUOM, FXYD2, G0S2, GAD1, GADD45GIP1, GAL, GAL3ST1, GASK1A, GATA6, GCGR, GCNT4, GDF15, GDPD3, GIMAP1-GIMAP5, GLRX, GOLT1A, GPR146, GPR3, GPRC5A, GRPEL1, GSTO1, GUK1, H1-10, H1-2, H2AC18, H2AC20, H2AJ, H2BC11, H4C11, HAND1, HBQ1, HCAR2, HCAR3, HES4, HES7, HFM1, HILPDA, HINT2, HK2, HOXA13, HOXD1, HOXD9, HPCA, HPCAL4, HSPE1-MOB4, HYPK, ICAM5, IER3, IFI27L2, IFI6, IGFBP1, IGFBP6, IGFL1, IL15RA, IL1A, IL1B, IL24, IL6, IMMP1L, INAFM1, INAFM2, ING1, INHA, INHBA, INHBE, INSIG2, ISG15, ISG20, ISLR2, ISM2, IZUMO4, JMJD6, JUN, JUNB, JUND, KCNE4, KCNN2, KCTD11, KISS1, KISS1R, KLF10, KLHL30, KLHL35, KLK10, KREMEN2, KRTCAP2, LAGE3, LAMTOR4, LANCL3, LBHD2, LCE3D, LGALS1, LIF, LMTK1, LOX, LRMDA, LRRC10B, LRRC26, LRRC73, LRRC75A, LTB, LY6D, MAF, MAFF, MAFK, MAGEA2B, MAGED4, MAK, MAP1LC3A, MAP6D1, MAPK15, MCRIP1, MDP1, MEIOSIN, MESP1, MESP2, METRNL, METTL26, MFSD2A, MICOS10, MICOS13, MIF, MISP3, MMP24OS, MNMIP1, MORN5, MRGPRX3, MRPL14, MRPL23, MRPL33, MRPL41, MRPL52, MRPL54, MT1F, MT1X, MT2A, MT3, MTFP1, MTLN, MUC12, MUC22, MXI1, MYADM, MZT2A, MZT2B, N4BP3, NAA38, NAB2, NAGS, NAT16, NDRG1, NDUFA11, NDUFA13, NDUFA2, NDUFA3, NDUFA7, NDUFAF8, NDUFB1, NDUFB11, NDUFB2, NDUFS6, NEFM, NENF, NFATC2, NFIL3, NFKBID, NGF, NGFR, NICOL1, NIM1K, NKAIN1, NKX2-8, NME3, NME8, NOCT, NOD2, NOG, NOL3, NOS2, NPIPB4, NPW, NR0B1, NR4A1, NR4A2, NR4A3, NRGN, NSMCE1, NT5C, NTHL1, NUDT2, NUDT22, NXNL2, NYAP1, OSM, PAG1, PAM16, PAXX, PCDH19, PCDHGA11, PCDHGA9, PCK1, PCSK1N, PDE9A, PDGFB, PDXP, PER1, PET100, PET117, PEX39, PFKFB4, PGLYRP2, PHLDA2, PHPT1, PIGA, PIM1, PITX3, PLAUR, PLIN2, PNCK, POLD4, POLE4, POLR1H, POM121L2, POU2F2, POU5F1, POU5F1B, PPDPF, PPFIA4, PPP1R14A, PPP1R15A, PPP1R27, PPP1R3C, PPP1R3G, PPP2R2B, PPP2R5B, PRDM12, PRIMA1, PRPH, PRR7, PRSS36, PRSS53, PRTN3, PSMB10, PSMB9, PSMG3, PTAFR, PTGES3L, PTGS2, PTPRH, PTX3, PXT1, PYY, QPCTL, RAB20, RAB3A, RAB43, RAB4B, RAB6D, RAET1L, RARA, RASD1, RASSF7, RCOR2, RELT, REX1BD, RFX2, RGS2, RILP, RIN1, RIPPLY1, RIPPLY3, RNF122, RNF181, RNF223, ROMO1, RORA, RPL18, RPL18A, RPL22L1, RPL24, RPL27, RPL31, RPL34, RPL35, RPL35A, RPL36, RPL36A-HNRNPH2, RPL37A, RPL38, RPL39, RPL39L, RPL9, RPLP1, RPLP2, RPP21, RPS10, RPS10-NUDT3, RPS12, RPS13, RPS15, RPS19, RPS20, RPS21, RPS25, RPS27, RPS27A, RPS28, RPS29, RPS7, RPS9, RRAD, RSPO4, S100A10, S100A13, S100A4, S100A6, S100A8, S100A9, S100P, S1PR2, S1PR4, SAA1, SACK1A, SAP25, SAP30, SAPCD1, SBK2, SCX, SDF2L1, SDHAF4, SDSL, SEC61G, SELE, SELENOH, SELENOM, SELENOW, SEMA4A, SERPINE1, SERTAD1, SERTAD2, SFRP5, SGPP2, SH2B2, SHB, SHBG, SIGIRR, SIGLEC10, SLC11A1, SLC16A14, SLC16A6, SLC16A9, SLC25A45, SLC2A1, SLC2A3, SLC35E2B, SLC9B1, SLIRP, SLPI, SLX1A, SMOX, SNCB, SNRPD2, SOWAHC, SOWAHD, SOX17, SPEF1, SPINK1, SPNS3, SPRY1, SPRY3, SSR4, STAC3, STC1, STC2, STEAP2, SYCE1L, SYNGR4, SYT5, TAGLN2, TAS2R20, TCAF2, TFF1, TIPARP, TLE6, TM4SF1, TMA7, TMEM134, TMEM158, TMEM160, TMEM191C, TMEM256, TMEM258, TMEM265, TMEM270, TMEM74B, TMEM88, TMPRSS3, TMSB10, TMSB4X, TNF, TNFAIP6, TOMM7, TP53I13, TPBGL, TPPP3, TRADD, TREM1, TRIB3, TRIM15, TSC22D3, TSPO, TUBA4A, TUBAL3, TWIST1, TYMP, UBA52, UBL5, UGT1A5, UPK1A, UPP1, UQCC2, UQCC3, UQCR11, UQCRQ, USE1, UXT, VAX1, VEGFA, VGF, WDR93, XAGE1B, XG, ZFP36, ZNF593, ZNF688, ZNF765-ZNF761, ZNHIT1, ZP1

Column: Table_2.XLSX-A549_spn_vs_A549-Unnamed_7
Caption: Click here for additional data file
Genes (155): ADA2, ADAMTS6, ADAMTSL1, ADRA2A, ALKAL2, ANKRD1, APLNR, APOBEC3G, ARHGAP36, ASPDH, AXIN2, B3GALT5, BAAT, C2orf66, CALHM5, CCDC169-SOHLH2, CCDC39, CCR4, CD163, CD226, CD6, CD93, CDC42EP3, CDH6, CEP295NL, CFAP276, CH25H, CHRNA4, CHST8, CKLF-CMTM1, CLEC7A, CNR1, CXXC4, CYP3A7-CYP3A51P, DACT2, DCAF4L1, DIO3, DNAJC28, DTNA, ECM2, EGF, EN1, EPHA4, ERV3-1-ZNF117, FAM9B, FCGR3A, FCRL6, FIGN, FILIP1L, FLRT2, FLRT3, GAL3ST2, GIMAP5, GNG3, GOLGA8H, GVQW3, H2AC15, H2BC7, H3C6, H4C1, HLF, HPGD, HSFX2, IGSF9, IL13, IL16, IMPG2, IZUMO1, KCNG4, KCNV1, KITLG, KLHDC7A, KLHL34, KLRK1, LAMA1, LCK, LDLRAD1, LGR4, LRGUK, LRRC66, LRRC69, LYG2, LYZ, MINAR1, MUC20, NAALAD2, NBPF1, NCAN, NKD1, NPY1R, NYNRIN, OLFML2B, PCSK2, PI15, PIANP, PLCL1, PLCXD3, PLGLB1, PLIN4, PRDM10, PRICKLE1, PROX2, PTGIS, PTPRCAP, PTPRQ, RAB30, RAG1, RGS7, RNF43, RPTN, RYR3, SARDH, SCEL, SCN3B, SCUBE1, SEMA3G, SEMA6A, SERPINF1, SESN3, SGCG, SGCZ, SLAMF6, SLC15A2, SLC17A4, SLC22A14, SLC23A3, SLC25A53, SLCO1C1, SLITRK6, SNX20, SOX2, SOX7, SPATA46, ST8SIA1, STAB1, SYT2, TAS2R10, TENT5C, THBS2, TLX1, TMED6, TMEM132E, TNFSF15, TPTEP2-CSNK1E, TTYH1, UCP3, URGCP-MRPS24, VGLL3, ZBTB8B, ZDHHC15, ZFP36L2, ZFP57, ZNF439, ZNF536, ZNF681
